Source: Rummagene, which extracts columns of genes from supplementary tables. Genes are given as human symbols even where the study used another organism, and not in the table's order.

Genes (19): VEGFA MMP3 IL7 CCL5 FGF4 CCL2 MMP9 CCN1 MMP2 CCL27 IL6 IGFBP6 IL1B HGF IGFBP7 MMP13 FGF8 AREG IGFBP4
Column: 40001_2023_Article_1604.nxml--Marker
Caption: modes of action of SASP activity, SASP can be classified into three types, receptor-requiring (IL-**1**)  Functional list of senescence-associated secretory phenotype (SASP)AREGCCL2CCL5CCL27CCN1FGF4FGF8GM-CSFGROHGFIFN-γIGF-1IGF-2IGFBP-4IGFBP-6IGFBP-7IL-1IL-6IL-7IL-8MMP-1MMP-2MMP-3MMP-9MMP-13PDGF-AATGF-βTNF-αVEGF

Paper: PMC10775505
